Gene lists read by software from the paper's tables and supplementary files (Rummagene). Names were converted to human gene symbols, whatever the organism studied; row order is not kept.

Genes (1220): QPRT, MARCO, FHIP2B, PPP1R3E, CCER2, LYSET, TEP1, RETREG3, TK2, CCR1, PIP4P2, ALDOC, MOAP1, MAN2A2, FAM114A1, MAGEH1, VPS9D1, LAIR2, ADCY4, INAFM1, CEL, FRRS1, FLCN, TSC1, LSS, GOLGA1, SNX29, WDR37, IGIP, VAMP2, CD63, NBR1, CTH, RASGRP4, HGSNAT, ZNF211, C18orf32, HOXC6, PCTP, STARD4, MMP2, SCN8A, PGGHG, BLOC1S3, BCLAF3, MFGE8, STXBP1, HSD17B14, ENDOV, FNIP2, CTNNBIP1, CASP9, PLD3, TBC1D17, SERPINE1, KCNE3, CLIC4, NEU1, NEURL1B, MXD3, MAFB, SEMA6B, OBSCN, WBP1L, CLK1, ZBTB22, APBB3, UBA7, STX11, ABTB3, MANBA, ELMOD3, SPG11, GDPD3, MC1R, NATD1, RASSF4, SOX13, GPR108, FADS1, KCNE1, SPN, ITGB2, DAB2, ZFYVE16, C11orf21, TRAPPC6B, ALAS1, YIPF3, LPXN, RIPK1, VEGFB, AGO4, TOM1, PIP4P1, PI4K2A, RNF215, AAMDC, DDX60, HAGH, PAQR6, F11R, TECPR1, RHOH, GAB3, RAB27A, TGM3, LILRA5, MFSD6, MUC1, TMEM63A, CASP7, LAMB3, SIDT2, MILR1, MST1, RRAS, CALHM2, AKNA, MGLL, CCDC97, ASAH1, CRYL1, MVD, SEPTIN10, BTN3A1, CCDC9B, PEAK3, LYG1, CYTH1, CCDC183, CEACAM4, TPP1, C4orf33, AACS, TXNDC16, KIAA0513, RSPH3, ITPRIPL2, TRAF3IP3, NBPF3, SIGLEC6, PPARGC1A, CLIP3, RAPGEF3, KCTD2, IFFO1, FAM117A, HCN3, PNKP, GLO1, DXO, PLA2G6, CASP10, CERT1, LIPA, TNFSF4, RIPK3, AZU1, IDH1, ADAM8, BST1, GPT, BIRC2, KLF7, CD300LF, DTX3L, SAMD9L, GRTP1, SMTN, TTC7A, ABHD16A, RHOBTB2, MDK, ANO8, SNX30, RPS6KA2, ZFHX3, IRF7, MBD6, LTB, SESN2, CCDC88B, ARID3B, SQSTM1, TMEM106A, THTPA, RTL8C, PGPEP1, SLC66A3, NUDT22, ZNF688, CYB561A3, LY6G5C, ZNF449, GTF2IRD2B, APOLD1, CNEP1R1, VAMP1, SPATA12, HMGCS1, CLDND2, CYP46A1, STRIP2, MBLAC1, CYP4V2, TMUB2, THBS3, ITGA3, MEX3B, TPSB2, USP30, MATN4, PYHIN1, PPM1K, CBLB, PCYOX1, RILP, PELI3, LILRA2, DALRD3, PHF21A, HTRA1, SIGIRR, TUBA1A, TBC1D20, ATP9A, PRR33, ABAT, OAS1, FNIP1, SLC7A7, PLIN2, HOXA13, CLIP2, LMO4, ACOT11, TMEM97, S100P, IQSEC2, NUDT14, NR1H3, TMEM154, EVI2B, ZNF517, GNG7, TGFBR2, MR1, SLC15A2, CHI3L1, PSEN1, ENO3, TSPAN10, PLPP5, TDRKH, YPEL3, H1-0, ARL6IP5, ZNF160, TPT1, ZFYVE26, RNFT1, TSPAN32, LMNA, DMWD, ADCY7, TMEM127, ANKRD37, ITGAL, U2AF1L4, HERPUD1, RCBTB1, PHF1, RDH11, STARD9, KLHL24, EHBP1L1, HOXA1, TFRC, ZNF224, NAV2, APBA2, DHCR7, IRGM, PCK2, SGK1, KCND1, TNFSF13, ST3GAL1, DNAH10, FMNL3, ASIC3, HPS1, E2F2, THAP8, WIPI1, NIT1, CRLF2, GNE, STXBP2, UBAP1L, PDE7A, ZMYM5, CLU, MS4A4A, IFI16, SKAP2, TP53INP2, ZSWIM4, PXMP4, SFXN3, B2M, OSBPL11, TOM1L2, ATF3, CNTNAP4, SCARF2, SYNJ1, GLIPR1, HDAC6, LY96, BCL6, INKA2, ABHD8, SLC25A35, CTBS, OSBPL7, PLIN4, IGFLR1, STARD5, FCER2, VPS8, PDE4DIP, SLC38A2, LRRC56, YPEL5, MAGED2, CAST, SLC16A13, APOBR, ZNF654, MGST3, ZNF302, ITGA6, TGFB1I1, DENND5A, OPLAH, LY86, HAAO, SLC27A3, CES1, HBP1, CDKN2B, UPP1, CSRNP2, ZNF641, CFP, PIGV, UCN2, ZNF362, WASHC4, PLD4, PTGER4, RNF122, VPS26C, PODNL1, PIK3IP1, ERN1, ZNF575, DYNLT1, HYI, OSBPL2, HINT3, DPEP2, OCEL1, CD82, TMEM120A, SCML1, MAPK8IP3, ABHD4, C5, CTSO, OGA, ITGAX, GPNMB, FAM229A, CHD2, CDK19, DNAJC1, JSRP1, TRIB3, ATOSA, SPATA20, S100A1, TRIM5, SLC9A3, PLXND1, FBXL8, CSTA, ZNF254, RIN3, G6PD, PDK3, THSD1, IFI35, VSIG2, IL11RA, HERPUD2, C1orf162, NPIPA5, RNF13, RNF224, NLRP12, CD53, HSD17B4, TXNIP, HSF4, ALKBH6, ATOSB, ABTB1, VEGFA, CYB5D2, TRIM38, SAT2, PRSS51, NAV1, ERG28, TMEM175, CD244, SETDB2, FAM111A, ZSWIM8, ZNF319, MAGEF1, CCDC92, H6PD, IL3RA, CTSD, P2RX4, FMNL1, CCT6B, LYSMD4, CERS4, FADS2, ALDH3B1, GBA2, USP51, DNAJB2, ZNF862, CCDC78, SLC29A2, NCAPH2, CLCN5, GGT1, NCF1, NIPAL2, SH3TC1, PREX1, HK3, FAM180B, AIFM3, TRIOBP, TESK2, CDKN2D, NRBP1, FMO4, ABCA2, RHEBL1, CIMAP1B, LIPT2, DNASE2, WBP2, PNPLA8, ZFYVE1, MAPK7, ASGR2, CNNM2, SLC2A9, KDM1B, TMEM219, FLRT1, ITGAM, PHAF1, ZNF83, FDFT1, TMEM52B, PCYT2, PLAU, AVPR2, WDR81, PRAG1, KCNH4, SLC40A1, RHBDL1, GP1BA, OPRK1, LMBR1L, CTSK, CD79A, PCP2, SPON2, NARF, ABLIM1, FCHSD1, MATCAP1, BTBD19, LMO1, SANBR, NISCH, GPR55, PPP1R13B, DNAJC4, NDST2, IL10RB, NHLRC3, IFI6, DNAJB9, FAAH, PLP2, WSB2, TCIRG1, LMNTD2, DZIP1L, LEPROT, DDIT3, RALB, HEXA, SFR1, EPG5, SURF1, P2RX1, CCDC146, TYK2, GSDMD, YBEY, MAP3K12, CRYGS, RIT1, ORAI3, RUSC1, KDELR3, SERPINA1, PLEKHO2, SLC2A11, NPC2, CPEB4, ALKBH7, FASN, ULBP1, ATP6V1D, NSDHL, NXN, VSIG10, PTEN, CCDC69, SCD, ARAP3, MTMR10, USP44, SLC2A3, ARPC4-TTLL3, PFKFB4, HDAC10, DHRS3, JAK2, IRAK4, HCST, GNAI2, RGL2, NAGK, TP53I13, RAPGEF2, CYB561D1, EPAS1, TRAPPC6A, APPL2, SMARCD3, ARSD, SMCO4, VCX3A, TMEM150B, CLCN6, PHYH, SLC35A5, ANXA9, CSF2RA, STIM1, IL16, ADCK5, ASNS, CDKN2C, EVI2A, INTS6L, LPIN1, KANK2, RBM5, UBALD2, MAPK13, ZNF837, IRF2, SNX20, CYLD, SEC31B, C17orf75, SPSB1, PRAM1, IFI30, ZNF230, ZER1, SCAMP2, PLA2G15, RBP5, MAST3, TAPBPL, ADARB1, PLD1, ARHGEF40, MROH1, NOXA1, C6orf47, ZC3H3, ACBD4, ZFYVE21, C2, RRAGD, AP1S2, CRACR2B, FCGR2A, SOCS1, TBC1D3F, ADGRE2, PARVG, TAP1, C22orf23, SPTLC2, MAP3K8, ZNF436, PPARG, SUCNR1, VMAC, RAP1GAP2, SLC26A6, COXFA4L2, JAG2, LSP1, AIG1, CPT1B, MTHFR, ATP10D, DPYSL2, NFAM1, NABP1, DUSP22, KRCC1, SWT1, NDFIP2, POLD4, PRL, MEIS1, PLXNA3, KDM7A, STAT2, C3, TMEM91, PARP10, LPAR2, NPTXR, VENTX, CSTB, CARD19, EME2, BRICD5, ADAMTSL4, BCL2L2, PCYOX1L, S100A6, TESK1, PBXIP1, FBXW4, GORAB, ACAT2, LRRC25, PIGZ, GPR137, COL9A3, RETREG1, MFAP4, ADM2, HMGCL, DDIT4, LPIN2, PSCA, HTRA4, WDR91, CCDC200, RSRP1, ACLY, MAS1, TM4SF19, P2RX7, ERV3-1, ACADS, GGT5, PLAC9, ZNF117, PIK3C2B, CAB39L, OAS3, S100A4, ZNF703, GLIPR2, SAMHD1, SPSB3, TRPC4AP, NLRC4, ERMP1, NPAS1, NNAT, ATG16L2, HOXC4, ARHGAP25, DEDD2, SRD5A1, RASD2, TMEM187, IER3, ARHGAP31, PNRC1, CHN2, DUSP10, FZD7, MS4A7, MCEMP1, FBXO10, CD300C, ANKRA2, PAN2, CFD, RALGDS, CYSRT1, CD52, LINGO3, CORO1B, SLC17A5, ALG1L2, NEK6, RCN3, DDX60L, ECM1, PDE1B, CARHSP1, ZBTB40, ARHGAP1, CHKB, CCDC154, SYNRG, HLA-E, RETSAT, BHLHE40, S100A10, DBI, CDKN1A, DHRS1, SKIL, KLF6, SCNN1D, PPM1N, IRF5, FTH1, AP5Z1, AGER, FAM177A1, APOBEC3A, MARF1, NPHP3, TYROBP, BCL2A1, EIF2AK3, SLC25A1, FIG4, KHNYN, ETHE1, MAPK8IP2, CCDC159, AGRN, ZSCAN31, CBX8, IFIT3, C1RL, WARS1, FKBP11, BIN2, GSTZ1, RAB3D, PARP14, HLA-A, TMT1A, HECTD4, C21orf58, PILRB, NPIPB15, OSCAR, MBOAT1, NPC1, ERBIN, VIM, CTNS, MTMR3, HDAC5, TMEM53, ADGRG5, ZNF700, ZNF18, PGGT1B, MYBL1, UBASH3B, RNASEL, BORCS6, ICAM5, PRSS57, GPR34, CACFD1, MIEF2, DOC2A, CYTH2, OGG1, ZNF75D, ARHGEF11, PRMT2, COG4, IRF1, ARHGEF25, MOB3C, HHAT, L3MBTL1, CENATAC, SLC16A5, AOAH, HELZ2, IDI1, PILRA, SMIM29, TNFAIP3, NCF2, VAMP4, SLC2A6, HPS4, SH3PXD2A, GOLGA2, ZMAT1, SOS2, NOG, SLCO4C1, ZCCHC24, BMF, CCM2, CCR10, JUND, DDAH2, REEP6, SIGLEC15, METTL25B, PANK3, STX5, TNFRSF14, OPTN, SLC28A3, S100A13, DOK4, TTLL3, TMEM255B, HOXA3, CCNG2, CHAD, CLEC2D, PGD, ARHGEF3, SLC1A4, RGS12, SP140L, SNX10, CACNA2D4, ALAD, MMP24OS, KIFC2, RETN, CNIH3, CD300LB, MOV10, PLXNC1, TMEM41B, SEC22C, NFIL3, SGK3, VCX, LRP10, MXD4, MXD1, PLCB2, HEXD, BNIP3L, PCMTD1, ANXA5, VAMP5, MAP1LC3B, DLK1, C5AR1, INKA1, CAPG, OLIG1, SERTAD1, TDRD9, ABHD3, RNF166, OGT, ERMAP, TMPRSS9, RABEP2, MAN2C1, RAB4B, TBC1D2, KCTD7, FOSL2, KAT2B, SLC35E2B, NCOA3, RNF19B, LDLR, NEK8, SLC38A12, LAIR1, ZNF596, CPQ, ZC3H6, DNAH1, ACACB, NEIL1, CUEDC1, GPR68, ARHGAP9, ECH1, TRADD, LIN7B, SMPD1, ZNF789, HMGCR, CIC, MMP25, HCK, COL9A2, EDEM2, MROH6, PIM1, IL1RN, GRIK3, CYBRD1, VAT1, MASP2, SREBF2, LRRC57, KLHL6, SACK1F, ST3GAL3, CX3CR1, TMEM87B, HCFC2, PAG1, PRDX5, CTSS, TMEM205, IL18, COMMD3, OXER1, ARHGAP33, CCDC93, FCGRT, NLRP7, KIZ, RRAGC, RFX8, IFT27, APOL6, ICA1, TSC22D2, NTAN1, IQGAP3, SARAF, EVL, RNF213, TMOD2, DERL3, KLC4, RAB2B, ACSF2, MYO1G, BRI3, MSMO1, CR1, EPHX1, MRNIP, IL4I1, PAFAH2, SIRT2, LENG1, SLC66A1, MOSPD2, VMO1, IDUA, AMACR, IFITM10, SKA1, ALOX5AP, UAP1L1, GAS1, BCL9L, SNN, ASB16, LGALS3, ARHGEF10L, CLDN15, MICA, EVA1B, CAPS, SHROOM2, JAK3, TRIM62, FGR, CYP51A1, TSPOAP1, PCED1A, CD163L1, TRPM4, TCHH, NPPA, DCAF11, CHFR, RCBTB2, GPR35, COMMD6, NCBP3, ANXA4, NUDT18, DVL2, RAB37, FES, CORO2B, NKG7, WDTC1, C15orf62, AP1G2, LACC1, ZFP41, SPAG4, COL7A1, CD300A, CSF3R, ST3GAL6, TASL, SC5D, MICALL2, PRR5L, RAB33B, CDC42EP4, GPR162, MXRA8, LRCH4, TMEM38A, ABCA7, ZNF799, PALLD, GMPR, AP5B1, DNAJC5B, ARHGAP21, BCL3, SPATC1, SFXN5, NMRK1, ACSS2, SLC34A3, SNTB2, CREBL2, ISYNA1, QRICH2, FUCA1, CLCN7, APOBEC3D, SLC9D1, INSIG1, VSIR, GLTPD2, ARHGEF12, TPSAB1, PSAP, CAPRIN2, FCER1G, CYTH4, EBP, ZNF627, SQLE, CCNL2, BARX1, TMEM263, GPR18, FXYD6, TMEM80, AQP8, TRIM66, SMPDL3A, F8, SCPEP1, MAP3K3, RENBP, ABHD2, WDR5B, SAT1, SNX33, GAS2L1, RTN2, TMEM44, CALCOCO1, AMT, NBPF11, MPO, NBPF12, RHOC, DLG5, MOSPD1, PTK6, PLEC, MAP3K6, CREB3L3, SLC67A1, ACVR1, MPPE1, CUL7, PIK3R3, CHP1, CYP1A1, GATA2, PHYKPL, CD37, GM2A, CAMP, RNASE6, SLC37A1, TPMT, ISL2, FGD3, ERCC6, RRBP1, MMAB, MICAL1, SPNS3, MPG, CSAD, DRC2, DYSF, MVK, AMDHD1, ATXN1, DRAM2, VWA5A, BAIAP2, COL28A1, RBM47, RNPEPL1, BBC3, CFAP119, PLPP3, ATP6V0D1, PTPRB, ITGA7, IRAK2, DHCR24, PAPLN, NRBP2, SECISBP2L, LGALS1, QPCTL, GATAD1, AHNAK, ACYP2, CLSTN3, TSC22D3, UTRN, INPP5B, CARD9, RNF19A, SLC49A3, SYTL1, TMEM71, ARSA, CDK2AP2, SKI, DNASE1L1, PHGDH, SMAD7, ZNF786, RNF39, TNFAIP2, FAM219B, KIF13B, TIMP2, MVP, WBP1, SYTL3, JDP2, FDPS, MYO15B, HLA-DMA, ZNF469, GSN, VLDLR, STK40, DCSTAMP, SMIM14, IL10RA, CLN3, RAB33A
Column: DataSheet3.xlsx-Intersection_FC_1_5_padj_0_05-Unnamed_8; DataSheet9.xlsx-Upregulated-Unnamed_2
Caption: Click here for additional data file

Genes (331): RALGDS, RNF19B, RETREG3, BMF, QPRT, WBP2, DHCR7, ERG28, SGK1, NEK8, FCGR2A, ABHD16A, KLHL24, MVD, PI4K2A, SKIL, ANXA9, ZSWIM8, HMGCR, EIF2AK3, STX5, RAPGEF2, NKG7, KLF6, FNIP1, CSRNP2, HSF4, GPR108, KRCC1, RNFT1, TRIM5, BBC3, ZBTB22, VAT1, PHGDH, BNIP3L, OPTN, TTC7A, RGL2, PLAU, PGD, SLC16A5, TMEM53, SESN2, LAMB3, CCDC183, EVA1B, BHLHE40, LGALS3, HAGH, PGPEP1, PAFAH2, DOK4, GGT1, ZNF211, IL11RA, FLCN, CTSD, CASP9, CLCN6, NRBP1, PLD3, CD52, SCD, RENBP, FTH1, FNIP2, BRI3, RAB4B, AHNAK, SIGIRR, WDTC1, DDIT3, ACSS2, VEGFA, PFKFB4, JUND, IFI35, PCK2, MGST3, EPG5, ORAI3, VWA5A, NPC1, MOSPD2, PAN2, LRP10, PIP4P2, CYTH2, WBP1L, MFGE8, IDI1, ZNF160, ACAT2, ATF3, MAP3K6, TTLL3, OCEL1, TBC1D20, SREBF2, YPEL5, LSS, CHD2, ZNF654, SAT1, LGALS1, SMAD7, PBXIP1, WIPI1, SMIM14, INSIG1, SMCO4, WSB2, IDUA, SLC9D1, CNEP1R1, WDR37, RNF39, DYNLT1, RHEBL1, EBP, AKNA, CCDC88B, FDFT1, SMIM29, DDAH2, LPAR2, ABHD8, PHF21A, IFI6, ZER1, CORO1B, FMNL1, FAM229A, SPSB3, RSPH3, RETSAT, QRICH2, CCDC92, TOM1, STIM1, STK40, PIK3IP1, NABP1, CIC, SQLE, NPC2, ASB16, CLIP2, RNF213, MR1, CPEB4, KCNE3, CLIC4, MAP1LC3B, TUBA1A, MMAB, PLP2, ADM2, TMEM127, C4orf33, GPR137, SC5D, RHOC, NEU1, MXD3, C21orf58, ATOSA, INAFM1, MVK, SLC1A4, PNPLA8, S100A6, PLXNA3, IRF1, CRYL1, VPS9D1, CSTB, NBR1, SMPD1, SIDT2, NUDT14, HMGCS1, LRRC57, ABHD4, MRNIP, CD63, CYP51A1, MARF1, TK2, GOLGA2, CTH, DNAJC4, NEIL1, NDST2, SLC66A1, S100A13, IER3, FRRS1, CUL7, NAGK, ALDOC, APOBR, GSTZ1, CARHSP1, STRIP2, RRAS, RHOH, SQSTM1, G6PD, HBP1, SLC2A3, CASP7, HGSNAT, ERV3-1, OGA, RIT1, TP53I13, CDK19, MSMO1, IL16, TCIRG1, DBI, TEP1, KCND1, SLC16A13, TP53INP2, C5AR1, RCBTB2, TMOD2, IL3RA, MMP24OS, DNASE2, POLD4, RRAGC, FAM177A1, DDIT4, ASAH1, MTHFR, KCTD7, NFIL3, ADARB1, ZSWIM4, IL10RA, LMNA, KHNYN, KIF13B, DNASE1L1, ARHGAP25, C1RL, C22orf23, IRF7, TRIM38, PSAP, TNFAIP3, ACVR1, UAP1L1, STARD4, CDKN1A, FADS2, CD53, MOSPD1, MAGED2, FIG4, TMEM175, DVL2, ZCCHC24, FMNL3, LDLR, RNF215, CLCN5, STAT2, FAM111A, SKAP2, TPP1, BCL6, LMBR1L, CREBL2, P2RX1, ARPC4-TTLL3, ZNF837, HLA-E, TMEM87B, ZNF117, THAP8, H6PD, CAPS, IFI16, BTBD19, MFSD6, CTNNBIP1, ARHGAP33, AGO4, CD37, DUSP10, LPIN1, ECM1, PAQR6, LPIN2, FZD7, METTL25B, DHCR24, ENDOV, SLC38A2, CTSK, MXD1, HMGCL, ANXA5, CAPG, UPP1, IQGAP3, MAP3K3, TRIB3, MICAL1, IDH1, SERTAD1, CDKN2D, ANKRD37, ATOSB, HELZ2, TBC1D17, PIP4P1, GSN, SNX33, ARID3B, PLA2G6, DNAJB2, SLC67A1, SLC17A5, SKA1, SOCS1
Column: DataSheet3.xlsx-Intersection_FC_1_5_padj_0_05-Unnamed_9
Caption: Click here for additional data file

Genes (1343): PDCD2L, COA4, HMMR, PRDM1, RRP15, RPL19, SFXN4, RDH13, POLR1H, SLC35E1, RPS17, IMP3, NLN, EIF4E, CHERP, GLS, EPOP, RCN2, FLAD1, HEATR1, YRDC, KLF16, ZNF746, RPS18, DDI2, CMTM7, RPP38, MPHOSPH9, PIK3R2, P2RY11, SRFBP1, AMMECR1L, EMC2, ASF1B, ATIC, RPL10, KRTCAP2, SSBP4, ATG16L1, RPS6KB1, SPRYD4, GNL2, METTL23, SLC5A6, AKAP1, NAMPT, LARP1B, RIOX2, REPIN1, GAR1, WDR36, SRSF8, MEIOB, ENOPH1, TAF1A, NFE2L3, ZNF317, SOX12, NOB1, XPC, TXNRD1, CEBPZ, RUVBL1, AEN, RAC3, BCL6B, RHOV, PRSS21, ANP32A, RPL4, NSUN2, TMEM150A, IPPK, HK2, RPL27A, TATDN2, UBIAD1, CYCS, ZNF668, UBA52, EIF6, KCTD15, NUTF2, DIS3, HACD3, MLLT11, AKR1A1, RTL8A, BRD9, TXNDC12, SLC35F2, BAG1, EPCAM, PRDX4, RPUSD4, TIMM13, EEF1G, RPS16, STIM2, RPLP1, TBX1, AP3S1, KIF1C, RNASEH1, FAM78A, VDAC1, EEF1B2, PEX19, MAK16, SLC25A36, LAPTM4B, PALB2, PYCR1, MCPH1, PSAT1, FAM120A, ONECUT2, RPL32, MRPL32, SKI, POLR3K, ADORA2B, GOT2, CLP1, BZW2, WIZ, ZFP42, CRLF3, POLR2A, PHLDA2, WDR5, PDXK, TAF1C, KCNG3, SPOUT1, NKRF, ASNS, PRDM12, MRPS2, FASTKD2, ACTR3B, POLR3D, KIF23, SLC41A3, MLX, MLXIP, MNT, CCDC47, COPS9, POLR2F, TMEM147, NOP2, TBC1D24, DDX21, ASB6, SLC10A4, CDC25A, ZFAND1, BRIX1, JADE1, MRPS21, SLC25A22, COX17, NR1D1, PSEN2, RPL13A, NOAZFP, ZFTA, PDCD2, PRXL2C, SLC39A8, DNAAF2, SLC19A2, WDR89, SUN2, FEM1A, L3HYPDH, COPRS, ERLIN1, ENDOD1, BYSL, EIF2S3, LZTR1, GCLC, POLR2H, ST20-MTHFS, MRPL17, BAG5, CDR2, RPS4X, YWHAE, SLIRP, TOMM7, ARHGDIA, HSP90B1, PDHA1, ARL14EP, ABCE1, AGAP6, U2SURP, METAP2, CNBP, NRBP1, RPL24, NUDT3, AK6, KIF11, AP1AR, PIP4K2B, EIF5AL1, H3C4, MTERF3, ZKSCAN5, VARS1, UTP15, YBX3, NACC2, RMI2, ETF1, PFAS, AIF1L, KLF13, PPIF, TGIF1, COA6, SUV39H2, RPS15A, UTP25, PDCD6, XPO6, C1orf174, FKBP7, ATAD3A, KIF2A, NME1, MYCL, GGCT, LOC102724428, TRIM8, GPX4, DNAJA3, MTFP1, AAMP, BOLA3, PPAN, TNPO1, SMIM10, HSPD1, TMEM126B, ZNF614, NKAPD1, ZNF280A, CBX3, GLRX5, ZMYND19, MRPS34, FTSJ1, RPL41, ZBTB9, CAPN15, CDK4, FAU, TP53INP1, ZFP36L2, TRIM65, HES1, BICD2, USP3, TSEN54, PDCL3, INAFM2, CCND2, PPAT, RPS2, PHB1, SLC7A6, KLHL8, ZNFX1, RSL24D1, EIF5B, PNPLA2, MTHFD2, MPHOSPH10, RCC1, RPS28, EIF4A1, URGCP, SLCO4A1, ETS2, REEP5, TOMM20, SEH1L, WDR75, ZNF639, METTL8, IL10RB, RPL36, IPO4, DEGS1, DPH2, DAP3, SLC16A1, RPS6, PGAM5, MIX23, C9orf78, IDH3A, TRIP6, KDM2B, METTL13, UTP18, FRAT2, CRAMP1, TLE3, TRMT6, TIGD5, SYNGR3, PGK1, SNRPD1, C1QBP, LRRC61, ZNF146, COX5A, RNF126, PARL, EEF1E1, YTHDF2, SSR3, DDX24, DCUN1D5, SLC39A4, RPL12, TMEM33, PMM2, NR1D2, CEP85, SDHAF3, MLEC, FASTKD3, BOLA2B, TMBIM1, HES6, PDK1, MYBBP1A, PRMT1, PPIA, AGPAT5, GUK1, CLEC2D, MSTO1, DSN1, SIGMAR1, ANKRA2, MARS2, ZNF770, ZC3H14, RITA1, NT5DC3, RLIG1, AMD1, DDX54, SLC38A1, AUNIP, COX14, CYB5D1, ZBTB7A, RIF1, NDUFS5, RBM25, BOLA2, PPA1, CDK5R1, AMFR, NSMAF, RBM3, MICU1, SYNGR2, MECP2, URB2, RPL13, ABCF1, TOMM6, COCH, PMPCA, GUF1, SOX4, SLC29A1, TXN, PAICS, ZNF696, DENR, RPS29, RPF2, RPL8, RPS27A, CSNK2A1, SLC25A15, RACK1, GEMIN4, EEPD1, RAB29, CCDC8, NCLN, LRRC58, B4GALT2, FUCA2, REST, KNOP1, EMG1, ELP2, NADK, HSBP1, PNMA8A, ZNF202, PGP, REXO2, RAB8B, ATP5MF-PTCD1, SETD4, DUSP7, PRMT2IP, CHCHD4, TRABD, MAD2L1, SLC39A6, RPL23, CD81, NELFA, ADAT2, NIFK, CLPTM1L, MRPL3, SLC25A38, RPS15, NIP7, TIMM9, GTPBP10, SBDS, RRP8, MANEAL, DICER1, CCT8, RGS16, ATL2, DDB2, DHCR7, COQ8A, BTBD1, HDDC3, SOD2, MID1IP1, ZNF296, IFI30, CHD1L, NUS1, RANBP1, C8orf33, XPO5, IPO5, GTF3A, TAF4B, JAGN1, STARD7, RIT1, PGAM1, SLC25A19, PRMT6, HS3ST3A1, PTMA, GNAS, LYPLA1, FASTKD4, ZDHHC9, ARMC10, MRPL30, LONRF2, MTSS2, TKT, RPS10-NUDT3, PUM3, SLC5A3, POLR1B, TIGD3, RPL37A, RPL7L1, MTLN, PER1, HNRNPR, DCAF13, GATAD2A, PURB, KLHL21, CYP27B1, LETM1, TCERG1, TOP1MT, IMP4, TMEM201, NAF1, C1orf74, CD55, BTF3L4, COLGALT1, RCC2, COX20, GTPBP2, SERPINF1, NIBAN2, ACTR5, RPIA, POLR1F, EIF3A, TOMM34, LRRC47, ARMC6, LSM7, NDC1, TRIT1, UBE2O, RPS10, CARNMT1, GTPBP3, CDC123, SLC3A2, PDCD5, FBRSL1, FILIP1L, HNRNPDL, PGRMC2, POFUT1, THUMPD2, DUSP14, XPOT, TYW2, ALKBH2, SNRPA1, TBL2, FLVCR1, SRF, FAM131A, EIF3B, ASPNAT, POGK, RPL35A, LMBR1, SNRPD2, WDR4, NAA25, PIM3, SACS, ZNF398, GCSH, AIMP1, HMOX2, FJX1, NEIL2, ACO2, SLC6A6, RHEB, BPNT2, FGFRL1, AMPD2, PLD6, ZNF598, UQCRH, SNU13, CNOT12, UBL4A, IFNGR2, DNAJC25, NFIB, ZNF581, TGIF2, RPL6, SLC43A3, NDUFV3, SLC35B4, JPT2, MAFK, CAMKK2, EXOSC6, ZMPSTE24, URI1, TMED5, ARL5A, DYRK2, CCNB1IP1, RABGAP1L, SLC25A32, TIMM8A, SF1, GART, ZNF142, POLR1C, IGF2BP1, HGH1, GATD1, CDCA7, PTPMT1, AKR1C3, PSEN1, NSA2, NOPCHAP1, RPL15, ELL, YWHAG, UBALD1, FKBP1A, TRIP13, PPP2R2A, MISO1, SET, LONRF1, SETD6, GYG1, ECHS1, SLC39A14, RPS11, CHMP5, DKC1, TP53RK, THOC7, POLDIP2, NME2, SRM, EBPL, SLC25A33, ZIC5, KLHDC8B, MRGBP, MGAT1, GOLPH3L, TUBB1, EXOSC4, RPL26, NARS1, PDCD11, MANBAL, MRPL36, DNAJC2, PPP1R14B, RPL28, STMN3, CRTAP, BTF3, OXSR1, SSBP1, LTV1, UMPS, PSME3, SAPCD2, ADPGK, ESF1, PDP2, NOP14, FBXO45, PCID2, NR2C2AP, SYBU, HNRNPU, MRPL57, SDAD1, SIK1, WDR3, AUP1, TMEM97, ITPA, ESRRA, NSUN4, SF3A3, USP31, PPIL1, DNAJB4, ZNG1E, SLC18B1, TRNT1, RNF138, TEX10, HSPE1, DHRS13, ZNF282, SOX8, EIF2S1, MCUR1, ZNF584, SNRNP70, DGKE, PNP, TRIM27, NOC2L, PWP2, RAB13, ZC3H15, RPSA, AK2, MRPS25, PAK1IP1, C15orf61, PRPF19, ODC1, DESI1, LARS1, MRPL50, FARSA, H2AC8, PDSS1, DDIAS, MDH2, LAP3, ATAD3B, MXRA7, METTL16, NBN, RPL17, EIF2A, ATP5MK, DHX37, BAG2, GRPEL1, BBC3, NDUFAF4, NDUFAB1, FBL, B4GALNT4, GABPB1, SLC7A1, TSLIG3A, NUFIP2, DTNBP1, DNPH1, RRP12, NMD3, GNPNAT1, MTHFS, PM20D2, PIGW, SERF1B, KIF7, SPIRE1, ZNF222, CTU1, PER2, MCRIP2, UFM1, RPL18A, NOM1, CCT5, DDX31, TMEM177, TFAM, PUS1, TMEM267, UTP6, RPL10A, RPS19, SCD, NOP16, NUDT19, WT1, RPL22L1, SLC29A2, MRPL20, MOAP1, BCCIP, KTI12, H2BC5, ZNF485, HEXIM1, TMEM109, RPL27, CDK2AP1, CSPG5, SLC38A5, EXOSC2, RIPK2, SUB1, SLC16A6, BLOC1S3, DHX15, URB1, ZIC2, UBAP2L, RAB11FIP5, RPL11, CPSF6, ARHGAP28, RPLP2, KCNK5, KAT2A, TTLL12, M6PR, PSMG4, CHCHD10, MBLAC2, VKORC1, FAM216A, TXNDC5, TRMT11, SLC17A7, EIF5A, E2F5, NAT10, PSMA5, UCHL3, SLC15A4, NOC3L, CHSY1, MRPL4, ENO1, DHX33, HADHA, RPS3, GNL3L, SESN2, UTP14A, NR2F6, TOMM70, TRMT61A, PIGY, DEXI, EXOSC5, YTHDF1, NOL6, MIMS1, PI4KA, PUS3, MLLT1, TCP1, KLHL23, TAF1D, C3orf52, MRPS6, EI24, ZNF503, SPR, RPL34, POU4F1, MIF, ZC3H12A, CCT3, RPL18, TCF3, RPL38, RPL35, ZBTB10, CUL4A, PPM1G, MRPL24, NOL8, RPN2, AKR1C2, ADO, GRWD1, SIX5, HDDC2, GRPEL2, RPLP0, RRP9, FARSB, LRFN4, TWNK, AP5S1, PANX1, C1orf122, BEND3, GATC, AP3M2, POLR1G, AGBL5, FXN, QTRT2, JAG2, OTUD4, TFB2M, NANP, RNF44, FKBP4, CHST10, CD151, GTPBP4, CENPV, MZT2B, NUP62, BFAR, NACA2, POLR2D, FDXACB1, PNRC1, RPS13, EXOSC7, CTCFL, ACLY, TTC19, ELAC2, DDX28, LENG8, COA7, RPS24, MIEF1, LDHB, KARS1, MORC2, RPL36A, METTL1, CACTIN, EIF3I, HNRNPA1, STX2, CRCP, UQCC6, DDX19A, SLC25A5, MRPL15, FAM89A, LHX6, NUFIP1, PARP1, EIF3H, TRAF7, PNO1, UBE2Q2, EEF2, FABP5, TCTN3, EFTUD2, RPS5, POLR1E, RPL31, NOP58, IRF2BPL, EIF4A3, PLPP3, MRPL34, MCCC2, CENPX, DCAF17, VEGFA, HYPK, RPS26, ZNF587B, NOL7, ZBTB24, YBX1, NTAQ1, LSG1, NDUFB2, NLE1, OGFOD1, TRIP10, RABEPK, TIMM8B, DDX55, TCOF1, MTRR, AHCY, KCNH2, NSUN5, MTA1, TK1, FBXL5, MAPKAPK5, QSOX2, AIMP2, NOL4L, MOCS3, TIMM23, NPM1, SLC25A39, HYOU1, GNB4, FOSL1, MMACHC, MGST1, VCPKMT, TUFM, RPL37, STRN4, PSMG3, RPUSD2, MRPS30, TXLNG, TMT1A, EIF3J, FOXRED2, CCDC86, UBE2G2, ENTREP3, GPI, IRAK1, WDR74, PARK7, CAMTA1, KAT2B, SSB, CIPC, SERF1A, POLR1D, USP36, TSR1, RPL22, IPO7, SNAI1, NT5C3A, NAA20, SYNCRIP, RAN, TLCD3A, DUS1L, DPH7, DMAC1, STX16, PCLAF, EHMT2, CFAP97, CLUH, IARS1, SCAMP3, KBTBD6, PRMT5, SMS, DEPP1, RBFA, GAB2, BID, USP10, MEX3A, RPL21, NAA50, NOLC1, YDJC, SOX18, PABPC1, NRARP, PYURF, ATXN7L3, MRPS17, AK4, NUDCD1, RPS21, NELFCD, NUP42, SS18L1, USP7, ZNF74, WDR43, SETMAR, SRXN1, ARRDC2, PTDSS1, DCAF4, TFDP1, TNFRSF21, C2CD2L, AXIN1, LYAR, EIF1AX, GLRX3, RRAS2, GRINA, QDPR, AFMID, TOMM40, ATP1B3, LRRFIP1, RPL23A, SNRPE, CMPK1, LARP1, WDR12, MXI1, KLF11, GNPDA1, PFN1, GAPDH, TRIB3, PGPEP1, HMGB2, OTUD6B, TSPAN3, TRMT1L, OXLD1, NADK2, EIF3C, SAMD1, POP1, HMGA1, U2AF2, TOMM5, ANAPC5, TMEM138, KCNJ8, ADSL, TOMM22, POLR3H, ZNF593, ZNF749, NDUFAF3, CDR2L, GJA1, EIF3M, WDR77, INTS10, PES1, APPL1, RPS14, FOXN2, CSNK1G2, DDX41, GSPT1, GEMIN6, GAGE1, NOP56, CTSC, ZNF283, DBF4, CAMKK1, NANOS1, NIPSNAP3B, WDR46, THAP12, IFRD2, ANKRD40, DUSP3, NACA, PRPS2, E2F4, ZNHIT6, GFUS, BCAR3, CAD, HBA1, NUP35, CTPS1, EIF3D, PABPC4, ZNF239, TMA16, PLAUR, CLNS1A, CISD1, CCNG2, AGAP3, RPL7, PWWP2B, SHMT2, PTGR3, UQCC3, RPS12, RPL3, TMEM38B, SDHAF1, GNL3, SERBP1, MRPS35, PITPNB, RRS1, TRAF4, RGS10, NPM3, PSMG1, MRPL14, POLRMT, DAZAP1, NXT1, TIMCC, GRSF1, SURF6, UBA2, C11orf24, GEMIN5, GAL, EIF4G1, NAA15, GOLIM4, MARF1, KLHL18, NHP2, CNPY3, ACTL6A, HDGF, UNG, PHF12, MRTO4, CDC42EP1, TFAP4, PNN, ACAT1, PA2G4, ATN1, GPATCH4, CCT6A, IRF2BP2, RPL9, SRSF7, CIAO1, TSFM, NMT2, ZPR1, RPL29, PLEKHB2, HSPA4, ZNF574, ELOA, RBM4B, CNDP2, HNRNPAB, RTL10, PEX5, ZNF529, COG2, IL15RA, IMPDH1, RSL1D1, PWP1, DDX18, ADAM17, PPAN-P2RY11, ENGASE, MTPAP, PLK3, RNPS1, SLC7A5, KPNB1, RASSF3, PLEKHF1, TASOR2, ZNF263, TNPO2, CDC37, RPS23, SPG21, RPS25, AIRIM, EBNA1BP2, PUS7, SRI, EIF3CL, TMEM192, RPL7A, NME1-NME2, PNPT1, TMEM158, FOXO1, PPRC1, TMEM123, TIA1, SMC4, RPL39, CRLS1, DIMT1, DCTD, POLR3E, MRRF, NAT9, MRPL42, APRT, MICOS10, PEBP1, DVL1, SNRPC, KICS2, NOTUM, ABCF2, PFKP, CDV3, COPS2, ADSS2, TRIM35, MIDEAS, SIX1, UQCR11, DARS1, SLC25A6, KDM1A, JMY, EIF4B, RALGDS, UAP1, UCK2, PTRH2, MAT2A, POLE3, PDXP, GNA13, EIF2B1, FBXO31, TXNL4A, PTCD1, UBXN8, MARVELD1, RPL5, EIF3E, NCBP2, RIOK1, TRIB1, H1-2, LRRC59, RASL11B, CBX6, UTP23, UQCC4, SCO1, NUP107, TRMT10C, PFDN2, DLX1, CMC2, PDE4A, RPL14, LDHA, B4GALT5, TMEM64, TMEM69, TIMM23B, NUCLEOLIN, LSM10, FASN, HHEX, CCNQ, ALDH1B1, PTCD3, SLC46A1, SINHCAF, RPS7, SRPRB, CBFB, DCTPP1, RPS3A, IKBIP, FNBP4, CCT2, PRELID1, ANKRD16, MRPL41, HEMK2, TMX2, PRNP, ACP1, RCHY1, GLRX2, ALG3, RRP1B, RPS8
Column: DataSheet7.xlsx-FC_1_5_padj_0_05_1394-hgnc_symbol
Caption: Click here for additional data file

Paper: PMC9634663 (part 4 of 8)
